Source: Rummagene, which extracts columns of genes from supplementary tables. Genes are given as human symbols even where the study used another organism, and not in the table's order.

Genes (8): GLDC, FLI1, RAD51B, GFRA3, SEZ6L, AKR7A3, HOXA11, TUSC3
Column: diagnostics-12-01686.nxml--Gene
Caption: Methylation analysis was performed in promoter regions of nine selected genes (**Table 3**)  Methylation frequency in healthy gastric mucosa and cancer tissueMethylated Cases/All Cases (n)RAD51BGFRA3AKR7A3HOXA11TUSC3FLI1SEZ6LGLDCNDRG

Paper: PMC9317388
